Source: Rummagene, which extracts columns of genes from supplementary tables. Genes are given as human symbols even where the study used another organism, and not in the table's order.

Genes (11): MRC1, PTPRC, TREM2, P2RY12, CX3CR1, SALL1, CD68, CD86, AIF1, TMEM119, HEXB
Column: fncel-18-1317125.nxml-TABLE_1-Protein

Paper: PMC10902073
